Gene lists read by software from the paper's tables and supplementary files (Rummagene). Names were converted to human gene symbols, whatever the organism studied; row order is not kept.

Genes (82): AAGAB, ABL2, AKR1A1, AMD1, ANKIB1, ANKRD17, ARHGAP5, ASH1L, ATP5F1C, ATRNL1, ATXN10, BAZ1B, BBX, CANX, CAPRIN1, CCNB1, CCT2, CORO1C, COX5A, CPSF6, CRKL, DDX17, DEK, ECE1, ERBIN, ETFA, FAM120A, FAT1, FIP1L1, G3BP1, GDI2, HIPK3, HNRNPC, HNRNPM, KANSL1, KPNB1, LARP1, LCORL, MAN1A2, MAPK1, MAPKAP1, MRPS35, MTNAP1, NAB1, NAP1L4, NDUFB2, NF1, NF2, PAFAH1B2, PAIP2, PANK3, PCNX1, PDHX, PKN2, POLR2A, PSMB1, PSMB5, PTP4A2, QSER1, RAB11FIP1, RAB7A, RBM6, RNF149, RTN4, SCAF8, SKA3, SMARCC1, SPEN, TENT4A, TEX2, TIPIN, TM9SF3, TMED2, TNPO3, TUBGCP3, USP1, USP22, VANGL1, XPO1, YARS1, YWHAE, ZNF644
Column: 41598_2018_37037_MOESM3_ESM.xlsx-circRNAs_with_seed_motifs-Unnamed_4; 41598_2018_37037_MOESM3_ESM.xlsx-circRNAs_with_miRNA_targets-Unnamed_4
Caption: circRNAs contain one or more miRNA target sites predicted by these criteria (Supplementary Table **S2**)  Supplementary Table S2

Genes (617): AAGAB, AARS1, AASS, ABL2, ACACA, ACBD6, ACSF3, ACVR2A, ADCY9, AEBP2, AFAP1, AFF1, AGK, AGTPBP1, AKR1A1, AKT3, AMD1, ANKIB1, ANKRD13C, ANKRD17, APLP2, ARFGEF2, ARHGAP10, ARHGAP12, ARHGAP5, ARHGEF12, ARID1A, ARL13B, ARL8B, ASAP1, ASCC1, ASH1L, ASPH, ASXL1, ATG7, ATM, ATP5F1C, ATRNL1, ATRX, ATXN10, ATXN2, ATXN7, AXIN1, B3GALNT2, BACH1, BANP, BARD1, BAZ1B, BBS9, BBX, BIRC6, BMPR2, BNC2, BRWD1, BTBD10, BTBD7, C6orf136, CACHD1, CAMLG, CAMSAP1, CANX, CAPN15, CAPRIN1, CCAR1, CCDC126, CCDC134, CCDC138, CCDC66, CCNB1, CCSER2, CCT2, CCT3, CDC14B, CDK13, CDYL, CELSR1, CEP128, CEP192, CEP43, CEP72, CHAF1A, CHAF1B, CHD1L, CHD2, CHD6, CHD7, CHSY1, CLASP1, CLEC16A, CLNS1A, CLSPN, CORO1C, COX5A, CPEB3, CPSF6, CRCP, CREB5, CREBBP, CRIM1, CRKL, CSNK1G3, CSPP1, CTBP1, CTCF, CUL3, CUL5, CWF19L2, DCAF6, DCUN1D4, DDI2, DDX17, DDX21, DEK, DENND1A, DENND4A, DGKD, DGKE, DHX33, DHX34, DHX35, DIP2C, DLG1, DNA2, DNAH14, DNAJC2, DNAJC3, DOCK1, DOCK3, DPYSL2, DRC8, DYNC1H1, DYNC2I1, ECE1, ECPAS, EDC3, EEFSEC, EIF3D, EIF3H, EIF4G3, ELP3, EMC2, EMSY, ENAH, ENGASE, EPHB4, ERBIN, ERCC6L2, ERI3, ETFA, EXOC6B, EYA1, EYA3, EZH2, FAF1, FAM114A2, FAM120A, FAM13B, FAM169A, FAM185A, FAM193A, FAM193B, FAM53B, FARP2, FARSA, FASTKD1, FAT1, FAT3, FBN2, FBXO11, FBXO38, FBXW4, FCHO2, FCHSD2, FIP1L1, FKBP5, FKBP8, FNDC3B, FOCAD, FOXK2, FOXP1, FUT8, G3BP1, GALNT18, GALNT7, GANAB, GAPVD1, GBF1, GCN1, GDI2, GGA3, GIGYF2, GLI3, GMPS, GOLPH3, GON4L, GPBP1, GRHPR, GSPT1, GTF2I, HACE1, HAT1, HBS1L, HERC4, HIPK2, HIPK3, HNRNPC, HNRNPM, HOMER1, HP1BP3, HPRT1, HPS4, HPS5, HTT, HUWE1, HYCC1, IARS1, IFT46, ILKAP, ING5, ITPKC, ITSN1, KANSL1, KDM1A, KDM4C, KDM6A, KIAA1958, KIF16B, KIF1B, KIF20B, KIF23, KIF2C, KLC1, KLHDC10, KMT2C, KMT2E, KPNB1, LAPTM4B, LARP1, LARP4B, LCOR, LCORL, LENG8, LEPROTL1, LMBR1, LPAR1, LPAR3, LPGAT1, LRBA, LRP6, LRPPRC, LZIC, MAD1L1, MAN1A2, MAP3K4, MAP3K5, MAP4, MAP4K3, MAPK1, MAPK9, MAPKAP1, MATR3, MBOAT2, MCCC2, MCM3, MDN1, MED13L, METTL3, MGA, MGAT5, MIA2, MIB1, MID1, MID2, MIER1, MIGA1, MINDY3, MKLN1, MLLT1, MND1, MORC3, MPND, MPP1, MRE11, MRPS35, MTCL1, MTMR3, MTNAP1, MTR, MTX2, MYBL1, MYH10, MYO9A, N4BP2L2, NAB1, NABP2, NAP1L4, NAXD, NCAPG, NCOA2, NDC1, NDUFA10, NDUFB2, NECTIN3, NEIL3, NETO2, NF1, NF2, NFATC3, NIPBL, NIPSNAP2, NMRAL1, NOLC1, NOM1, NOP14, NR3C1, NR3C2, NRIP1, NSD1, NSD2, NUDC, NUP205, NUP54, OBI1, OMA1, ORC4, OSBPL1A, P4HB, PAFAH1B2, PAIP2, PANK3, PARD3, PARN, PATL1, PAX3, PCCA, PCNX1, PCNX2, PCSK6, PDAP1, PDCD11, PDHX, PDS5B, PDXDC1, PHC3, PHF12, PHF21A, PHIP, PHKB, PICALM, PIP5K1C, PKN2, PLCL2, PLEKHM1, PLEKHM3, PLPBP, PNN, POC1A, POLD1, POLE2, POLR2A, POLR2E, PPM1D, PRKAR1B, PRPSAP1, PRRC2B, PSD3, PSEN1, PSMA7, PSMB1, PSMB5, PSME3IP1, PTGES3, PTK2, PTP4A2, PTPRA, PTTG1IP, PUM1, QKI, QSER1, QSOX2, QTMAN, R3HDM1, RAB11FIP1, RAB11FIP5, RAB23, RAB3IP, RAB6A, RAB7A, RABGGTA, RAD23B, RANBP17, RANBP9, RANGAP1, RAPGEF5, RARS1, RBBP8, RBM23, RBM33, RBM39, RBM4, RBM5, RBM6, RCL1, RELL1, REPS1, REV1, REXO4, RICTOR, RIOK1, RMDN3, RNASEH2B, RNF13, RNF138, RNF149, RNF168, RNF169, RNF19B, RNF2, RNF220, ROBO1, RPA1, RPAP2, RPRD1A, RPS5, RPS6KC1, RPTOR, RREB1, RSRC1, RTEL1, RTN4, RUVBL1, RYK, SAFB2, SAMD4A, SATB1, SATB2, SBNO1, SCAF8, SCAP, SCLT1, SCMH1, SCYL2, SDF4, SDHAF2, SDK1, SEC31A, SENP6, SETD2, SETD3, SFMBT1, SFMBT2, SH3PXD2A, SHKBP1, SHPRH, SKA3, SLAIN1, SLC25A32, SLC30A6, SLC30A7, SLC37A3, SLC45A4, SLC4A7, SLC7A6, SLC8A1, SLF2, SLIT2, SLTM, SMAD2, SMARCA5, SMARCC1, SMC1A, SMC3, SMG1, SMO, SMS, SNX11, SNX13, SNX25, SNX27, SNX5, SOBP, SPECC1, SPECC1L, SPEN, SPICE1, SRBD1, SRCAP, SRSF4, SSH2, ST3GAL6, STAM, STAU2, STK11, STK3, STK33, STK39, STRN3, STT3B, STX6, SUPT16H, SYMPK, TASOR, TBC1D14, TBCD, TCF25, TCFL5, TENT4A, TERF2, TET1, TEX2, TFAP4, TGFBR3, THADA, THOC2, TIMMDC1, TIPIN, TLE4, TM9SF3, TMCC1, TMED2, TMEM138, TMEM165, TMEM181, TMEM245, TNFRSF21, TNIK, TNPO2, TNPO3, TPST1, TRAF3, TRIM33, TRPC1, TSEN2, TSNAX, TTBK2, TTC13, TTC28, TTC39C, TUBGCP3, TUSC3, UBA2, UBAP2, UBAP2L, UBE2D2, UBE2E2, UBE2G1, UBE2K, UBE2Q2, UBE3A, UBQLN1, UBR2, UBR5, UBXN2A, UBXN7, UCHL3, UCK2, UGGT1, UGGT2, UGP2, UIMC1, UPF2, UQCRC2, URB1, URI1, USP1, USP10, USP22, USP25, USP33, USP34, USP42, UXS1, VAMP3, VANGL1, VAPA, VAPB, VMP1, VPS13C, VPS50, VRK1, VTI1A, VWA8, WDR1, WDR20, WDR27, WDR37, WDR4, WDR41, WIPI2, WNK1, WSCD1, XPO1, YARS1, YWHAE, ZBTB35, ZBTB44, ZBTB46, ZC3H18, ZCCHC17, ZDHHC7, ZFAND6, ZFX, ZGRF1, ZKSCAN1, ZMYM4, ZMYND11, ZNF124, ZNF148, ZNF292, ZNF346, ZNF362, ZNF398, ZNF644, ZNF652, ZNF841, ZSWIM6, ZZZ3
Column: 41598_2018_37037_MOESM2_ESM.xlsx-CircRNA_genome_loci-Unnamed_17
Caption: 1,120 circRNAs, 795 genes, 1,929 mRNA isoforms; Fig. 1b; complete list in Supplementary Table **S1**  Supplementary Table S1

Genes (160): AAGAB, ACSF3, ACVR2A, AKT3, AMD1, ARHGAP10, ARHGAP5, ASAP1, ASPH, ASXL1, ATP5F1C, ATXN10, ATXN7, CAMSAP1, CAPN15, CCDC134, CCNB1, CCT3, CDYL, CEP192, CEP72, CHD1L, CORO1C, COX5A, CREBBP, CRKL, CSNK1G3, CTBP1, DENND1A, DHX34, DLG1, DNAH14, DNAJC3, DYNC1H1, EDC3, EEFSEC, EIF4G3, ERI3, ETFA, EXOC6B, EZH2, FAM120A, FAM13B, FAM169A, FAM53B, FARSA, FAT1, FBXW4, FCHO2, FKBP8, FOXK2, FUT8, GANAB, GAPVD1, GCN1, GOLPH3, GRHPR, HTT, IARS1, ITPKC, ITSN1, KANSL1, KDM4C, KDM6A, KIF1B, KIF23, KIF2C, KMT2E, LCORL, LEPROTL1, LMBR1, LPAR1, LZIC, MAN1A2, MAPK9, MATR3, MBOAT2, MED13L, MGA, MIA2, MID1, MID2, MIGA1, MYH10, NAXD, NCOA2, NDC1, NDUFA10, NDUFB2, NF2, NIPSNAP2, NOM1, NRIP1, NUP205, ORC4, P4HB, PCNX1, PCNX2, PDCD11, PHKB, PIP5K1C, PLPBP, POLR2A, PRRC2B, PSD3, PSEN1, PSMA7, PSMB5, PTP4A2, PUM1, RAB3IP, RARS1, RBM23, RBM5, RICTOR, RNF138, RPS5, RPS6KC1, RSRC1, RTN4, SAFB2, SCLT1, SETD3, SFMBT2, SLC37A3, SMARCA5, SMC3, SNX5, SRCAP, TERF2, TGFBR3, THADA, TMCC1, TMEM181, TMEM245, TNPO3, TPST1, TRPC1, TSEN2, TSNAX, TTC13, TTC28, UBAP2, UBE3A, UBQLN1, UBXN2A, UBXN7, UCK2, UIMC1, URI1, USP25, USP33, WDR37, WDR41, XPO1, ZBTB44, ZDHHC7, ZFX, ZKSCAN1, ZNF124
Column: 41598_2018_37037_MOESM4_ESM.xlsx-Tc-circRNA_HEK_293-Unnamed_3
Caption: all circRNA read counts in the ribosomal fractions (Fig. 2b, left; see Supplementary Fig. **S3**)  Supplementary Table S3

Paper: PMC6376117
